Paper: PMC12869226 (part 1 of 3)
Gene lists read by software from the paper's tables and supplementary files (Rummagene). Names were converted to human gene symbols, whatever the organism studied; row order is not kept.

Column: mmc5.xlsx-Table_S3A-Unnamed_1
Genes (1688): A1BG, A2M, AAK1, ABCA2, ABHD14A, ABHD14B, ABI3BP, ACACA, ACAN, ACE, ACHE, ACO2, ACP2, ACTA1, ACTN4, ACVR1B, ACVR2A, ACYP1, ACYP2, ADA2, ADAM10, ADAM11, ADAM15, ADAM17, ADAM22, ADAM23, ADAM28, ADAM9, ADAMDEC1, ADAMTS1, ADAMTS2, ADAMTS3, ADAMTS4, ADAMTS8, ADAMTSL1, ADAMTSL2, ADAMTSL3, ADCYAP1, ADCYAP1R1, ADGRA3, ADGRB1, ADGRB2, ADGRB3, ADGRL1, ADGRL3, ADH5, ADI1, ADIPOQ, ADIRF, ADM, AEBP1, AFM, AGA, AGRN, AGT, AHCY, AHNAK, AHSG, AJAP1, AK1, AKAP11, AKAP12, AKR1A1, AKR1B1, ALB, ALCAM, ALDH1A1, ALDOC, ALPK1, ALPL, AMBP, AMPH, AMY1A, ANG, ANGPTL2, ANGPTL4, ANGPTL7, ANKRD30A, ANP32B, ANPEP, ANTXR1, ANXA1, ANXA2, ANXA5, ANXA6, AOC3, AP1B1, AP2B1, APCS, APLP1, APLP2, APMAP, APOA1, APOA2, APOA4, APOB, APOC1, APOC2, APOD, APOE, APOF, APOH, APOL1, APOM, APP, AQP1, AQP4, ARHGAP36, ARHGDIA, ARHGDIB, ARHGEF18, ARMH4, ARSA, ARSG, ART3, ASAH1, ASL, ASPH, ASTN1, ATF6B, ATOX1, ATP1A1, ATP1A2, ATP1A3, ATP1B1, ATP1B2, ATP5F1A, ATP5F1B, ATP6AP1, ATP6AP2, ATRNL1, AVP, AXL, AZGP1, B2M, B3GALNT1, B3GAT1, B3GAT3, B3GNT2, B3GNT9, B4GALNT1, B4GALT1, B4GAT1, BACE1, BAMBI, BASP1, BCAM, BCAN, BDNF, BGN, BKGD, BLMH, BMP1, BMP6, BMP7, BMPR2, BNC2, BPNT2, BSG, BST1, BST2, BTD, BTN2A1, C11orf87, C16orf89, C1GALT1, C1GALT1C1, C1QA, C1QB, C1QC, C1QL1, C1QL3, C1QTNF1, C1QTNF3, C1QTNF4, C1QTNF5, C1R, C1S, C1orf56, C2, C3, C4A, C4B, C4BPA, C4BPB, C5, C5orf15, C6, C7, C8A, C8B, C8G, C9, CA10, CA11, CA14, CA3, CA4, CACHD1, CACNA2D2, CACNG6, CADM1, CADM2, CADM3, CADM4, CALB1, CALCA, CALD1, CALM3, CALML5, CALR, CALU, CALY, CAMK2A, CAMK2B, CAMK2D, CANT1, CANX, CAP1, CAPS, CAPZA1, CARD11, CARTPT, CASP14, CAST, CBLL2, CBLN1, CBLN2, CBLN3, CBLN4, CBR1, CCDC40, CCER2, CCK, CCL14, CCL2, CCN2, CCN3, CCN5, CD109, CD14, CD163, CD177, CD200, CD209, CD248, CD302, CD320, CD33, CD44, CD46, CD47, CD55, CD58, CD59, CD5L, CD74, CD81, CD82, CD83, CD8A, CD9, CD93, CD99, CD99L2, CDH1, CDH10, CDH11, CDH12, CDH13, CDH15, CDH18, CDH19, CDH2, CDH20, CDH22, CDH3, CDH4, CDH6, CDH7, CDH8, CDH9, CDKL1, CEL, CELA3A, CELSR2, CEMIP, CEND1, CENPE, CETP, CFB, CFD, CFH, CFHR1, CFHR2, CFHR3, CFI, CFL2, CFP, CGREF1, CHAD, CHCHD2, CHGA, CHGB, CHI3L1, CHI3L2, CHID1, CHIT1, CHL1, CHODL, CHRD, CHRDL1, CHST1, CHST10, CHST12, CHST15, CHST3, CHST8, CKB, CKM, CLDND1, CLEC11A, CLEC3B, CLEC5A, CLEC7A, CLIC1, CLIC4, CLIC6, CLMP, CLN5, CLPX, CLSTN1, CLSTN2, CLSTN3, CLTB, CLTC, CLUL1, CMBL, CNDP1, CNDP2, CNP, CNPY2, CNPY3, CNR1, CNTFR, CNTN1, CNTN2, CNTN3, CNTN4, CNTN5, CNTN6, CNTNAP4, COA3, COCH, COL12A1, COL14A1, COL15A1, COL16A1, COL18A1, COL1A1, COL1A2, COL21A1, COL28A1, COL3A1, COL4A1, COL4A2, COL5A1, COL5A2, COL6A1, COL6A2, COL6A3, COLEC12, COMP, CORO1A, COTL1, COX16, COX17, CP, CPA4, CPAMD8, CPB1, CPB2, CPD, CPE, CPLX2, CPM, CPN1, CPN2, CPPED1, CPQ, CPVL, CPXM1, CPXM2, CRABP1, CRB2, CREG1, CRELD1, CRELD2, CRIM1, CRIP1, CRISP3, CRISPLD1, CRK, CRP, CRTAC1, CRYAB, CRYM, CSF1, CSF1R, CSF2RA, CSPG4, CSPG5, CSRP1, CST6, CSTA, CSTB, CTBS, CTHRC1, CTSA, CTSB, CTSC, CTSD, CTSF, CTSH, CTSL, CTSO, CTSS, CTSZ, CUEDC2, CUTA, CX3CL1, CXADR, CXCL12, CXCL16, CYCS, CYRIB, CYSTM1, CYTL1, DAG1, DBI, DCC, DCD, DCHS1, DCN, DDAH1, DDAH2, DDB1, DDR1, DDR2, DDRGK1, DDT, DDX19B, DEFA1, DEFB1, DGCR2, DIPK1C, DIPK2B, DISP2, DISP3, DKK3, DLD, DLK1, DLK2, DLST, DMKN, DNAJB11, DNAJB2, DNAJC3, DNASE1L1, DNASE2, DNER, DNM1, DPP10, DPP3, DPP6, DPP7, DPYSL2, DRAXIN, DSC1, DSC2, DSC3, DSG1, DSG2, DSTN, DTD1, DYNC1I2, DYNLL2, DZIP3, ECM2, ECRG4, EDA2R, EDN3, EDNRB, EEF1A2, EEF1G, EFCAB14, EFEMP1, EFEMP2, EFNA1, EFNA3, EFNB1, EFNB2, EFNB3, EGFL8, EGFR, EHD3, EIF2AK3, EIF3J, EIF4B, EMILIN1, EMILIN2, EMILIN3, ENDOD1, ENG, ENO1, ENO2, ENO3, ENOPH1, ENPP2, ENPP4, ENPP5, ENPP6, ENSA, ENTPD6, EPB41L2, EPDR1, EPHA10, EPHA4, EPHA5, EPHA6, EPHA7, EPHB2, EPHB3, EPHB6, ERAP1, ERAP2, ERBB3, ERBB4, ERLIN2, ERP44, ESAM, ESD, ESM1, EVI2A, EXT1, EXT2, EXTL2, EXTL3, EZR, F10, F12, F13B, F5, F9, FABP3, FABP4, FABP5, FABP7, FAH, FAHD1, FAIM2, FAM171A1, FAM171B, FAM174A, FAM177A1, FAM184A, FAM20B, FAM20C, FAM234B, FAM241B, FAM3A, FAM3C, FAP, FAT1, FAT2, FAT3, FBLN1, FBLN2, FBLN5, FBLN7, FBN1, FBXO2, FCGBP, FCGR2A, FCGR3A, FCN2, FCN3, FETUB, FGF17, FGFR1, FGFR2, FGFR3, FGL2, FHL1, FIBIN, FILIP1L, FJX1, FKBP1A, FKBP2, FKRP, FLG2, FLNB, FLNC, FLRT1, FLRT2, FMOD, FN1, FNDC9, FOLR1, FOLR2, FRMPD1, FRRS1L, FRZB, FSCN1, FSTL1, FSTL3, FSTL4, FSTL5, FTH1, FTL, FUCA1, FUCA2, FURIN, FXYD1, FXYD6, FZD2, FZD6, FZD8, GAA, GABARAP, GABARAPL2, GAL3ST3, GAL3ST4, GALM, GALNS, GALNT1, GALNT10, GALNT11, GALNT13, GALNT15, GALNT16, GALNT17, GALNT18, GALNT2, GALNT5, GALNT6, GALNT7, GANAB, GAP43, GAS1, GAS6, GASK1A, GASK1B, GBA1, GC, GCC2, GCSH, GDA, GDF10, GDF11, GDI1, GDI2, GFAP, GFRA1, GFRA2, GFRA3, GGCT, GGH, GGT5, GGT7, GINM1, GJA1, GKN1, GLA, GLDN, GLG1, GLO1, GLOD4, GLRX, GM2A, GMFB, GMFG, GNAS, GNPDA1, GNPTG, GNS, GOLIM4, GOLM1, GOLM2, GOT1, GOT2, GPC1, GPC4, GPI, GPM6A, GPNMB, GPR158, GPR180, GPR37, GPR37L1, GPX3, GRB2, GRIA2, GRIA4, GRID2, GRN, GSR, GSS, GSTM2, GSTM3, GSTM5, GSTO1, GSTP1, GTF2IRD2, GUCA2A, H1-3, H2AC20, H2BC21, H3-3A, H4C1, H6PD, HABP2, HAGH, HAPLN2, HAPLN4, HAVCR2, HBEGF, HCRT, HDGF, HDHD2, HEBP2, HEG1, HEPACAM, HEPH, HEXA, HEXB, HGF, HGFAC, HILPDA, HK1, HLA-A, HLA-B, HLA-C, HLA-DPA1, HLA-DRA, HLA-DRB5, HLA-E, HMCN1, HMGXB4, HNRNPCL1, HP, HPRT1, HPX, HRG, HROB, HS6ST1, HS6ST3, HSP90AA1, HSP90AB1, HSP90B1, HSPA13, HSPA1B, HSPA2, HSPA4, HSPA5, HSPB1, HSPE1, HTRA1, HYDIN, HYOU1, ICAM1, ICAM2, ICAM5, ICOSLG, IDH1, IDS, IDUA, IFI30, IFI6, IFNAR1, IFNAR2, IFNGR1, IFNL1, IFT172, IGF1, IGF2, IGF2R, IGFALS, IGFBP2, IGFBP3, IGFBP4, IGFBP5, IGFBP6, IGFBP7, IGFBPL1, IGLON5, IGSF1, IGSF21, IGSF8, IL18BP, IL1R2, IL1RAP, IL1RAPL1, IL6R, IL6ST, IMPA1, IMPDH2, IMPG2, INAFM1, IQGAP1, ISLR, ISLR2, ITGA7, ITGB1, ITGB2, ITGB4, ITGBL1, ITIH1, ITIH2, ITIH3, ITIH4, ITIH5, ITM2A, ITM2B, ITM2C, JAG1, JAM2, JAM3, JAML, JCHAIN, JPT1, JUP, KCTD12, KDR, KIAA0319, KIAA0319L, KIAA1549L, KIAA1755, KIT, KITLG, KLK11, KLK6, KLK7, KLKB1, KRT1, KRT10, KRT14, KRT16, KRT17, KRT2, KRT5, KRT6A, KRT6B, KRT6C, KRT74, KRT77, KRT78, KRT80, KRT85, KRT9, L1CAM, LAIR1, LAMA2, LAMA4, LAMA5, LAMB1, LAMB2, LAMC1, LAMC3, LAMP1, LAMP2, LAMP5, LAP3, LARGE1, LASP1, LAYN, LBP, LCAT, LCN2, LCP1, LDHA, LDLR, LDLRAD3, LEAP2, LEKR1, LFNG, LGALS1, LGALS3, LGALS3BP, LGALS7, LGI1, LGI3, LGMN, LHPP, LILRB1, LILRB4, LINGO1, LINGO3, LIPA, LMAN1, LMAN2, LMNA, LNPEP, LOXL1, LPA, LRFN2, LRG1, LRIG2, LRP1, LRP11, LRP1B, LRP2, LRP4, LRP8, LRRC17, LRRC4, LRRC4B, LRRN1, LRRTM2, LRTM2, LSAMP, LSR, LTA4H, LTBP1, LTBP2, LTBP3, LTBP4, LUM, LUZP2, LY6D, LY6H, LY75, LYNX1, LYPD1, LYVE1, LYZ, MAG, MAMDC2, MAN1A2, MAN1B1, MAN1C1, MAN2A1, MAN2A2, MAN2B1, MAN2B2, MANBA, MANEAL, MANSC1, MAP1B, MAPK1, MARCKS, MARCKSL1, MARCO, MAT2A, MATN2, MB, MBL2, MCAM, MCFD2, MDGA1, MDGA2, MDH1, MDH2, MDK, ME1, MEGF10, MEGF6, MEGF8, MEGF9, MELTF, MEPE, MERTK, MESD, MET, METRNL, MFAP2, MFAP4, MFGE8, MFRP, MGAT1, MGAT2, MGAT3, MGAT5, MGP, MIA, MIA3, MIEN1, MIF, MILR1, MINPP1, MLEC, MMP16, MMP17, MMP19, MMP2, MMRN2, MOG, MOXD1, MPZ, MRC1, MRC2, MRPL35, MSLN, MSN, MST1, MSTN, MT1E, MT1F, MT2A, MT3, MXRA7, MXRA8, MYDGF, MYH11, MYL9, MYOC, NAGA, NAGLU, NAGPA, NAXE, NBL1, NCALD, NCAM1, NCAM2, NCAN, NCMAP, NCR3LG1, NCSTN, NDRG1, NDRG2, NDRG3, NDRG4, NDST1, NECTIN1, NECTIN2, NEDD8, NEFL, NEFM, NEGR1, NELL1, NELL2, NENF, NEO1, NETO1, NEU1, NFASC, NGF, NGFR, NHERF1, NICOL1, NID1, NID2, NIT2, NLGN1, NLGN2, NLGN3, NLGN4X, NME1, NME3, NOMO2, NOTCH1, NOTCH2, NOTCH2NLB, NOTCH3, NPC1, NPC2, NPDC1, NPEPPS, NPPC, NPTN, NPTX1, NPTX2, NPTXR, NPW, NPY, NQO2, NRCAM, NRG3, NRGN, NRN1, NRP1, NRP2, NRSN2, NRXN2, NRXN3, NSF, NSG1, NTM, NTNG1, NTNG2, NTRK2, NTRK3, NTS, NUCB1, NUCB2, NUDC, NUDT5, NUTF2, NXPH1, NXPH4, NYX, OAF, OBSCN, OGN, OLFM1, OLFM2, OLFML1, OLFML2A, OLFML2B, OLFML3, OMD, OMG, OPCML, OR1M1, ORM1, ORM2, OSCAR, OSMR, OTUB1, OXR1, OXT, P4HB, PA2G4, PAFAH1B1, PALM, PAM, PAMR1, PAPLN, PAPOLA, PAPPA2, PARK7, PATJ, PBXIP1, PCDH1, PCDH10, PCDH17, PCDH19, PCDH7, PCDH8, PCDH9, PCDHA9, PCDHAC2, PCDHB10, PCDHB15, PCDHGA11, PCDHGA9, PCDHGC3, PCDHGC4, PCDHGC5, PCMT1, PCOLCE, PCP4, PCSK1, PCSK1N, PCSK2, PCSK6, PCSK9, PCYOX1, PDCD1LG2, PDCD5, PDCD6IP, PDGFA, PDGFB, PDGFRA, PDGFRB, PDIA3, PDIA4, PDIA6, PDYN, PEA15, PEBP1, PEBP4, PECAM1, PENK, PEPD, PGA4, PGAM1, PGD, PGLYRP2, PGM1, PGM2, PGRMC1, PHPT1, PI16, PIANP, PIBF1, PIGR, PIK3IP1, PILRA, PIP, PITHD1, PKP1, PLA1A, PLA2G15, PLAUR, PLBD2, PLD3, PLD4, PLEKHB1, PLG, PLOD1, PLOD2, PLOD3, PLS3, PLTP, PLXDC1, PLXDC2, PLXNA1, PLXNB1, PLXNB2, PLXNB3, PLXND1, PMCH, PNOC, PODN, PODXL, PODXL2, POFUT4, POLK, POMC, POMGNT1, PON1, POSTN, PPIA, PPIB, PPIC, PPM1N, PPP1CA, PPP1R7, PPP3R1, PPP5C, PPT1, PRAP1, PRCP, PRDX1, PRDX3, PRELP, PREP, PRG4, PRKAR1A, PRKAR1B, PRKCSH, PRL, PRND, PRNP, PROCR, PROS1, PROZ, PRR19, PRRG1, PRRT1, PRRT2, PRRT3, PRSS1, PRSS2, PRSS23, PSAP, PSAT1, PSMA3, PSMA4, PSMA5, PSMA7, PSMC6, PTGDS, PTHLH, PTK7, PTN, PTPA, PTPN6, PTPRD, PTPRF, PTPRG, PTPRJ, PTPRK, PTPRM, PTPRN, PTPRN2, PTPRR, PTPRS, PTPRT, PTPRZ1, PVALB, PVR, PXDN, PXYLP1, PZP, QDPR, QPCT, QSOX1, QSOX2, RAB14, RAB2A, RABL6, RAC3, RAD23A, RAD23B, RAN, RANBP1, RARRES2, RBP1, RBP3, RBP4, RCN1, RCN2, RDX, RECK, REEP6, RELN, RELT, RETN, RGMA, RGMB, RGN, RGS10, RHOA, RIC3, RIDA, RMDN3, RNASE1, RNASE2, RNASE4, RNASE6, RNASET2, RNF13, RNF167, RNH1, RNPEP, ROBO1, ROBO2, ROBO4, ROR1, RPL18, RPS28, RPS5, RSU1, RTN1, RTN4, RTN4R, RTN4RL1, RTN4RL2, RTTN, S100A1, S100A11, S100A4, S100A6, S100A7, S100A8, S100A9, SAA1, SAA4, SARAF, SBSN, SBSPON, SCAMP1, SCARA5, SCG2, SCG3, SCG5, SCN1B, SCN2B, SCN3B, SCN4B, SCN7A, SCRG1, SCRN1, SCUBE1, SCUBE2, SCUBE3, SDC1, SDC2, SDC4, SDCBP, SDF4, SEL1L, SELENOF, SELENOM, SELENOP, SELL, SEMA3A, SEMA3B, SEMA3C, SEMA3E, SEMA3F, SEMA3G, SEMA4B, SEMA4C, SEMA4D, SEMA6A, SEMA6B, SEMA6C, SEMA6D, SEMA7A, SERINC1, SERPINA1, SERPINA10, SERPINA3, SERPINA4, SERPINA6, SERPINA7, SERPINB1, SERPINB12, SERPINB3, SERPINB6, SERPINB9, SERPIND1, SERPINE1, SERPINE2, SERPINF1, SERPINF2, SERPING1, SERPINI1, SEZ6, SEZ6L, SEZ6L2, SF3A1, SFN, SFRP4, SGCE, SH3BGRL, SH3BGRL3, SH3KBP1, SHBG, SHISA5, SHISA6, SHISA7, SHISA8, SHISA9, SHROOM3, SIAE, SIGLEC14, SIGLEC9, SIL1, SIRPA, SKP1, SLC12A2, SLC12A5, SLC1A2, SLC24A2, SLC2A13, SLC34A3, SLC38A10, SLC38A6, SLC39A10, SLC39A12, SLC3A2, SLC5A5, SLC6A1, SLC6A11, SLC8A2, SLIT1, SLIT2, SLIT3, SLITRK1, SLITRK2, SLITRK4, SLITRK5, SLITRK6, SLPI, SMOC1, SMPD1, SMPDL3A, SMPDL3B, SNAP25, SNCB, SNCG, SNED1, SNN, SNX12, SOD2, SOD3, SORCS1, SORCS2, SORCS3, SORL1, SORT1, SOX21, SPARC, SPARCL1, SPINK1, SPINK5, SPINT1, SPINT2, SPOCK1, SPOCK2, SPOCK3, SPON1, SPON2, SPP1, SPRING1, SPRN, SPTAN1, SPTBN1, SQSTM1, SRGN, SRPX, SSC5D, SST, ST13, ST3GAL6, ST6GAL2, ST6GALNAC1, ST8SIA3, ST8SIA5, STAB1, STC1, STC2, STMN1, STMN3, STOML2, STOX1, STX12, STX1A, STX1B, STX7, STYK1, SUCO, SULF2, SUMF2, SUMO2, SUMO3, SUN3, SUSD5, SV2C, SVIP, SYCP2L, SYN1, SYT1, SYT11, SYT2, SYT7, SZT2, TAC1, TAC3, TAFA1, TAFA2, TAFA5, TAGLN, TAGLN3, TALDO1, TBCA, TBCB, TCN2, TF, TFF3, TFPI, TFRC, TG, TGFBI, TGFBR2, TGFBR3, TGM3, TGOLN2, THBS2, THBS4, THSD4, THSD7A, THY1, TIE1, TIMP1, TIMP2, TIMP4, TINAGL1, TKT, TMED3, TMED4, TMED7, TMEFF1, TMEFF2, TMEM108, TMEM132A, TMEM132B, TMEM132C, TMEM132D, TMEM132E, TMEM165, TMEM245, TMEM25, TMEM59, TMEM59L, TMPRSS5, TMX4, TNC, TNFRSF12A, TNFRSF14, TNFRSF19, TNFRSF1A, TNFRSF1B, TNFRSF21, TNFSF13, TNFSF13B, TNR, TNXB, TOLLIP, TOM1L2, TOMM22, TPBG, TPM1, TPM2, TPM3, TPP1, TPPP3, TPST1, TPT1, TREM2, TRH, TRHDE, TRIM23, TTLL6, TTR, TUBB, TWF2, TWSG1, TXN, TXN2, TXNDC17, TXNDC5, TXNL1, TXNRD1, TYRO3, UBA1, UBE2L3, UBE2NL, UBE2V2, UBL3, UBQLN2, UCHL1, UFM1, ULBP2, UMOD, UNC5A, UNC5B, UNC5C, UNC5D, UQCC3, UQCC4, UTP20, VAMP2, VAPA, VASN, VAT1, VAT1L, VCAM1, VCAN, VCP, VEGFA, VEGFC, VGF, VIM, VIP, VIT, VLDLR, VMO1, VNN1, VSIG4, VSNL1, VSTM2A, VSTM2B, VTN, VWA1, VWA7, VWC2, VWF, WARS1, WBP2, WDR19, WFDC1, WFDC12, WFDC2, WFDC3, WFIKKN2, WIF1, WSCD1, WSCD2, XXYLT1, XYLT1, XYLT2, YIPF3, YJEFN3, YWHAB, YWHAE, YWHAG, YWHAH, YWHAQ, ZBTB17, ZFPL1, ZNF648, ZP2, ZSCAN18

Column: mmc5.xlsx-Table_S3D-Unnamed_1; mmc7.xlsx-Table_S5A-Unnamed_1
Genes (1767): A1BG, A2M, AAK1, ABCA2, ABHD14A, ABHD14B, ABI3BP, ACACA, ACAN, ACE, ACHE, ACO2, ACP1, ACP2, ACTA1, ACTN4, ACVR1B, ACVR2A, ACYP1, ACYP2, ADA2, ADAM10, ADAM11, ADAM15, ADAM17, ADAM22, ADAM23, ADAM28, ADAM9, ADAMDEC1, ADAMTS1, ADAMTS2, ADAMTS3, ADAMTS4, ADAMTS8, ADAMTSL1, ADAMTSL2, ADAMTSL3, ADCYAP1, ADCYAP1R1, ADGRA3, ADGRB1, ADGRB2, ADGRB3, ADGRG1, ADGRL1, ADGRL2, ADGRL3, ADH5, ADI1, ADIPOQ, ADIRF, ADM, AEBP1, AFM, AGA, AGRN, AGT, AHCY, AHNAK, AHSG, AJAP1, AK1, AKAP11, AKAP12, AKR1A1, AKR1B1, ALB, ALCAM, ALDH1A1, ALDOB, ALDOC, ALPK1, ALPL, AMBP, AMIGO2, AMPH, AMY1A, ANG, ANGPT2, ANGPTL2, ANGPTL4, ANGPTL7, ANKRD30A, ANP32B, ANPEP, ANTXR1, ANXA1, ANXA2, ANXA5, ANXA6, AOC3, AP1B1, AP2B1, APCS, APLP1, APLP2, APMAP, APOA1, APOA2, APOA4, APOB, APOC1, APOC2, APOD, APOE, APOF, APOH, APOL1, APOM, APP, AQP1, AQP4, ARHGAP36, ARHGDIA, ARHGDIB, ARHGEF18, ARMH4, ARSA, ARSG, ART3, ASAH1, ASGR2, ASL, ASPH, ASTN1, ATF6, ATF6B, ATOX1, ATP1A1, ATP1A2, ATP1A3, ATP1B1, ATP1B2, ATP2A1, ATP2A3, ATP2B2, ATP5F1A, ATP5F1B, ATP6AP1, ATP6AP2, ATRNL1, AVP, AXL, AZGP1, B2M, B3GALNT1, B3GAT1, B3GAT3, B3GNT2, B3GNT9, B4GALNT1, B4GALT1, B4GAT1, BACE1, BAMBI, BASP1, BCAM, BCAN, BDNF, BGN, BKGD, BLMH, BMP1, BMP6, BMP7, BMPR2, BNC2, BPNT2, BSG, BST1, BST2, BTD, BTN2A1, C11orf87, C16orf89, C1GALT1, C1GALT1C1, C1QA, C1QB, C1QC, C1QL1, C1QL3, C1QTNF1, C1QTNF3, C1QTNF4, C1QTNF5, C1R, C1S, C1orf56, C2, C3, C4A, C4B, C4BPA, C4BPB, C5, C5orf15, C6, C7, C8A, C8B, C8G, C9, CA10, CA11, CA14, CA3, CA4, CACHD1, CACNA2D1, CACNA2D2, CACNA2D3, CACNG6, CADM1, CADM2, CADM3, CADM4, CALB1, CALCA, CALD1, CALM3, CALML5, CALR, CALU, CALY, CAMK2A, CAMK2B, CAMK2D, CANT1, CANX, CAP1, CAPG, CAPS, CAPZA1, CARD11, CARTPT, CASP14, CAST, CBLL2, CBLN1, CBLN2, CBLN3, CBLN4, CBR1, CCDC40, CCER2, CCK, CCL14, CCL2, CCN2, CCN3, CCN5, CD109, CD14, CD163, CD177, CD200, CD209, CD248, CD302, CD320, CD33, CD44, CD46, CD47, CD55, CD58, CD59, CD5L, CD74, CD81, CD82, CD83, CD8A, CD9, CD93, CD99, CD99L2, CDH1, CDH10, CDH11, CDH12, CDH13, CDH15, CDH18, CDH19, CDH2, CDH20, CDH22, CDH3, CDH4, CDH6, CDH7, CDH8, CDH9, CDKL1, CDSN, CEL, CELA3A, CELSR2, CEMIP, CEND1, CENPE, CETP, CFB, CFD, CFH, CFHR1, CFHR2, CFHR3, CFI, CFL2, CFP, CGREF1, CHAD, CHCHD2, CHGA, CHGB, CHI3L1, CHI3L2, CHID1, CHIT1, CHL1, CHMP4B, CHODL, CHRD, CHRDL1, CHST1, CHST10, CHST12, CHST15, CHST3, CHST6, CHST8, CKB, CKM, CLDND1, CLEC11A, CLEC3B, CLEC5A, CLEC7A, CLIC1, CLIC4, CLIC6, CLMP, CLN5, CLPX, CLSTN1, CLSTN2, CLSTN3, CLTB, CLTC, CLUL1, CMBL, CNDP1, CNDP2, CNP, CNPY2, CNPY3, CNR1, CNTFR, CNTN1, CNTN2, CNTN3, CNTN4, CNTN5, CNTN6, CNTNAP2, CNTNAP4, CNTNAP5, COA3, COCH, COL11A1, COL12A1, COL14A1, COL15A1, COL16A1, COL18A1, COL1A1, COL1A2, COL21A1, COL28A1, COL3A1, COL4A1, COL4A2, COL5A1, COL5A2, COL6A1, COL6A2, COL6A3, COLEC12, COMP, CORO1A, COTL1, COX16, COX17, CP, CPA4, CPAMD8, CPB1, CPB2, CPD, CPE, CPLX2, CPM, CPN1, CPN2, CPPED1, CPQ, CPVL, CPXM1, CPXM2, CRABP1, CRB2, CREG1, CRELD1, CRELD2, CRIM1, CRIP1, CRISP3, CRISPLD1, CRK, CRP, CRTAC1, CRTAP, CRYAB, CRYM, CSF1, CSF1R, CSF2RA, CSPG4, CSPG5, CSRP1, CST6, CSTA, CSTB, CTBS, CTHRC1, CTSA, CTSB, CTSC, CTSD, CTSF, CTSH, CTSL, CTSO, CTSS, CTSZ, CUEDC2, CUTA, CX3CL1, CXADR, CXCL12, CXCL16, CYCS, CYRIB, CYSTM1, CYTL1, CZIB, DAG1, DBH, DBI, DCBLD1, DCC, DCD, DCHS1, DCN, DDAH1, DDAH2, DDB1, DDR1, DDR2, DDRGK1, DEFA1, DEFB1, DGCR2, DIPK1C, DIPK2B, DISP2, DISP3, DKK3, DLD, DLG4, DLK1, DLK2, DLST, DMKN, DNA2, DNAJB11, DNAJB2, DNAJC3, DNASE1L1, DNASE2, DNER, DNM1, DPEP2, DPP10, DPP3, DPP4, DPP6, DPP7, DPYSL2, DRAXIN, DSC1, DSC2, DSC3, DSG1, DSG2, DSTN, DTD1, DYNC1I2, DYNLL2, DZIP3, ECM2, ECRG4, EDA2R, EDN3, EDNRB, EEF1A2, EEF1G, EFCAB14, EFEMP1, EFEMP2, EFNA1, EFNA3, EFNA5, EFNB1, EFNB2, EFNB3, EGFL8, EGFR, EHD3, EIF2AK3, EIF3J, EIF4B, EMILIN1, EMILIN2, EMILIN3, ENDOD1, ENG, ENO1, ENO2, ENO3, ENOPH1, ENPP2, ENPP4, ENPP5, ENPP6, ENTPD6, EPB41L2, EPDR1, EPHA10, EPHA4, EPHA5, EPHA6, EPHA7, EPHB2, EPHB3, EPHB6, ERAP1, ERAP2, ERBB3, ERBB4, ERLIN2, ERP44, ESAM, ESD, ESM1, EVI2A, EXT1, EXT2, EXTL2, EXTL3, EZR, F10, F12, F13B, F3, F5, F9, FABP3, FABP4, FABP5, FABP7, FAH, FAHD1, FAIM2, FAM171A1, FAM171B, FAM174A, FAM177A1, FAM184A, FAM20A, FAM20B, FAM20C, FAM234B, FAM241B, FAM3A, FAM3C, FAP, FAT1, FAT2, FAT3, FBLN1, FBLN2, FBLN5, FBLN7, FBN1, FBXO2, FCGBP, FCGR2A, FCGR3A, FCN2, FCN3, FETUB, FGF17, FGFR1, FGFR2, FGFR3, FGL2, FHL1, FIBIN, FILIP1L, FITM1, FJX1, FKBP1A, FKBP2, FKRP, FLG2, FLNB, FLNC, FLRT1, FLRT2, FLT3, FMOD, FN1, FNDC9, FOLR1, FOLR2, FOXL2NB, FRMPD1, FRRS1L, FRZB, FSCN1, FSTL1, FSTL3, FSTL4, FSTL5, FTH1, FTL, FUCA1, FUCA2, FURIN, FXYD1, FXYD6, FZD2, FZD6, FZD8, GAA, GABARAP, GABARAPL1, GABARAPL2, GAL3ST3, GAL3ST4, GALM, GALNS, GALNT1, GALNT10, GALNT11, GALNT13, GALNT15, GALNT16, GALNT17, GALNT18, GALNT2, GALNT5, GALNT6, GALNT7, GANAB, GAP43, GAS1, GAS6, GASK1A, GASK1B, GBA1, GC, GCC2, GCSH, GDA, GDF10, GDF11, GDI1, GDI2, GFAP, GFRA1, GFRA2, GFRA3, GGCT, GGH, GGT5, GGT7, GINM1, GJA1, GKN1, GLA, GLB1, GLDN, GLG1, GLIPR2, GLO1, GLOD4, GLRX, GLTP, GM2A, GMFB, GMFG, GNAS, GNPDA1, GNPTG, GNS, GOLIM4, GOLM1, GOLM2, GOT1, GOT2, GPC1, GPC4, GPI, GPM6A, GPNMB, GPR158, GPR180, GPR37, GPR37L1, GPRC5B, GPX3, GRB2, GREM1, GRIA2, GRIA4, GRID2, GRN, GSR, GSS, GSTM2, GSTM3, GSTM5, GSTO1, GSTP1, GTF2IRD2, GUCA2A, H1-3, H2AC20, H2BC21, H3-3A, H4C1, H6PD, HABP2, HACD3, HAGH, HAPLN2, HAPLN4, HAVCR2, HBEGF, HCRT, HDGF, HDHD2, HEBP2, HEG1, HEPACAM, HEPH, HEXA, HEXB, HGFAC, HHIP, HILPDA, HK1, HLA-A, HLA-B, HLA-C, HLA-DPA1, HLA-DPB1, HLA-DRA, HLA-DRB1, HLA-DRB5, HLA-E, HMCN1, HMGXB4, HNRNPCL1, HP, HPRT1, HPX, HRG, HROB, HS6ST1, HS6ST3, HSP90AA1, HSP90AB1, HSP90B1, HSPA13, HSPA1B, HSPA2, HSPA4, HSPA5, HSPB1, HSPE1, HTRA1, HYDIN, HYOU1, ICAM1, ICAM2, ICAM5, ICOSLG, IDH1, IDS, IDUA, IFI30, IFI6, IFNAR1, IFNAR2, IFNGR1, IFNL1, IFT172, IGF1, IGF2, IGF2R, IGFALS, IGFBP2, IGFBP3, IGFBP4, IGFBP5, IGFBP6, IGFBP7, IGFBPL1, IGLON5, IGSF1, IGSF21, IGSF8, IL18BP, IL1R2, IL1RAP, IL1RAPL1, IL6R, IL6ST, IMPA1, IMPDH2, IMPG2, INAFM1, INSR, IQGAP1, ISLR, ISLR2, ITGA7, ITGB1, ITGB2, ITGB4, ITGBL1, ITIH1, ITIH2, ITIH3, ITIH4, ITIH5, ITM2A, ITM2B, ITM2C, JAG1, JAM2, JAM3, JAML, JCHAIN, JPT1, JUP, KCTD12, KDR, KIAA0319, KIAA0319L, KIAA1549L, KIAA1755, KIT, KITLG, KLHL2, KLK11, KLK6, KLK7, KLKB1, KRT1, KRT10, KRT14, KRT16, KRT17, KRT2, KRT5, KRT6A, KRT6B, KRT6C, KRT74, KRT77, KRT78, KRT80, KRT85, KRT9, L1CAM, LAIR1, LAMA2, LAMA4, LAMA5, LAMB1, LAMB2, LAMC1, LAMC3, LAMP1, LAMP2, LAMP5, LAP3, LARGE1, LASP1, LAYN, LBP, LCAT, LCN1, LCN2, LCP1, LDHA, LDLR, LDLRAD3, LEAP2, LEKR1, LFNG, LGALS1, LGALS3, LGALS3BP, LGALS7, LGI1, LGI3, LGMN, LHPP, LILRB1, LILRB4, LINGO1, LINGO3, LIPA, LMAN1, LMAN2, LMNA, LNPEP, LOC102723407, LOXL1, LOXL3, LPA, LRFN2, LRG1, LRIG2, LRP1, LRP11, LRP1B, LRP2, LRP4, LRP8, LRPAP1, LRRC17, LRRC4, LRRC4B, LRRN1, LRRTM2, LRTM2, LSAMP, LSR, LTA4H, LTBP1, LTBP2, LTBP3, LTBP4, LUM, LUZP2, LY6D, LY6H, LY75, LYNX1, LYPD1, LYVE1, LYZ, MAG, MAMDC2, MAN1A2, MAN1B1, MAN1C1, MAN2A1, MAN2A2, MAN2B1, MAN2B2, MANBA, MANEAL, MANSC1, MAP1B, MAPK1, MARCKS, MARCKSL1, MARCO, MASP2, MAT2A, MATN2, MB, MBL2, MCAM, MCFD2, MDGA1, MDGA2, MDH1, MDH2, MDK, ME1, MEGF10, MEGF6, MEGF8, MEGF9, MELTF, MEPE, MERTK, MESD, MET, METRNL, MFAP2, MFAP4, MFGE8, MFRP, MGAT1, MGAT2, MGAT3, MGAT5, MGP, MIA, MIA3, MIEN1, MIF, MILR1, MINPP1, MLEC, MMP13, MMP16, MMP17, MMP2, MMP28, MMRN2, MOG, MOXD1, MPZ, MRC1, MRC2, MRPL35, MSLN, MSN, MST1, MSTN, MT1E, MT1F, MT2A, MT3, MXRA7, MXRA8, MYDGF, MYH11, MYH16, MYL9, MYOC, MYRF, NAGA, NAGLU, NAGPA, NAXE, NBL1, NCALD, NCAM1, NCAM2, NCAN, NCMAP, NCR3LG1, NCSTN, NDRG1, NDRG2, NDRG3, NDRG4, NDST1, NECTIN1, NECTIN2, NECTIN3, NEDD8, NEFL, NEFM, NEGR1, NELL1, NELL2, NENF, NEO1, NETO1, NEU1, NFASC, NGF, NGFR, NHERF1, NICOL1, NID1, NID2, NIPBL, NIT2, NLGN1, NLGN2, NLGN3, NLGN4X, NME1, NME3, NOMO2, NOTCH1, NOTCH2, NOTCH2NLB, NOTCH3, NPC1, NPC2, NPDC1, NPEPPS, NPPC, NPTN, NPTX1, NPTX2, NPTXR, NPW, NPY, NQO2, NRCAM, NRG3, NRGN, NRN1, NRP1, NRP2, NRSN2, NRXN1, NRXN2, NRXN3, NSF, NSG1, NTM, NTNG1, NTNG2, NTRK2, NTRK3, NTS, NUCB1, NUCB2, NUDC, NUDT3, NUDT5, NUTF2, NXPH1, NXPH4, NYX, OAF, OBSCN, OGN, OLFM1, OLFM2, OLFML1, OLFML2A, OLFML2B, OLFML3, OMD, OMG, OPCML, OPTN, OR1M1, ORM1, ORM2, OSCAR, OSMR, OTUB1, OXR1, OXT, P4HB, PA2G4, PAFAH1B1, PALM, PAM, PAMR1, PAPLN, PAPOLA, PAPPA2, PARK7, PATJ, PBXIP1, PCDH1, PCDH10, PCDH17, PCDH18, PCDH19, PCDH7, PCDH8, PCDH9, PCDHA9, PCDHAC2, PCDHB10, PCDHB15, PCDHGA11, PCDHGA4, PCDHGA9, PCDHGC3, PCDHGC4, PCDHGC5, PCM1, PCMT1, PCOLCE, PCP4, PCSK1, PCSK1N, PCSK2, PCSK6, PCSK9, PCYOX1, PDCD1LG2, PDCD5, PDCD6IP, PDGFA, PDGFB, PDGFRA, PDGFRB, PDIA3, PDIA4, PDIA6, PDYN, PEA15, PEBP1, PEBP4, PECAM1, PENK, PEPD, PGAM1, PGD, PGLS, PGLYRP2, PGM1, PGM2, PGRMC1, PHPT1, PI16, PIANP, PIBF1, PIGR, PIK3IP1, PILRA, PIP, PITHD1, PKP1, PLA1A, PLA2G15, PLAUR, PLBD2, PLD3, PLD4, PLEKHB1, PLG, PLOD1, PLOD2, PLOD3, PLS3, PLTP, PLXDC1, PLXDC2, PLXNA1, PLXNA2, PLXNB1, PLXNB2, PLXNB3, PLXND1, PMCH, PNOC, PODN, PODXL, PODXL2, POFUT4, POLK, POMC, POMGNT1, PON1, POSTN, POTEE, PPIA, PPIB, PPIC, PPM1N, PPP1CA, PPP1R7, PPP3R1, PPP5C, PPT1, PRAP1, PRCP, PRDX1, PRDX3, PRELP, PREP, PRG4, PRKAR1A, PRKAR1B, PRKCSH, PRL, PRND, PRNP, PROCR, PROS1, PROZ, PRR19, PRRG1, PRRT1, PRRT2, PRRT3, PRSS1, PRSS2, PRSS23, PSAP, PSAT1, PSMA3, PSMA4, PSMA5, PSMA7, PSMC6, PTGDS, PTHLH, PTK7, PTMA, PTMS, PTN, PTPA, PTPN6, PTPRD, PTPRF, PTPRG, PTPRJ, PTPRK, PTPRM, PTPRN, PTPRN2, PTPRR, PTPRS, PTPRT, PTPRZ1, PVALB, PVR, PXDN, PXYLP1, PZP, QDPR, QPCT, QSOX1, QSOX2, RAB14, RAB2A, RABL6, RAC3, RAD23A, RAD23B, RAN, RANBP1, RARRES2, RBP1, RBP3, RBP4, RCN1, RCN2, RDX, RECK, REEP6, REG1A, RELN, RELT, RETN, RGMA, RGMB, RGN, RGS10, RHOA, RIC3, RIDA, RMDN3, RNASE1, RNASE2, RNASE4, RNASE6, RNASET2, RNF13, RNF167, RNH1, RNPEP, ROBO1, ROBO2, ROBO4, ROR1, RPL18, RPS28, RPS5, RSU1, RTN1, RTN4, RTN4R, RTN4RL1, RTN4RL2, RTTN, S100A1, S100A11, S100A4, S100A6, S100A7, S100A8, S100A9, S1PR1, SAA1, SAA4, SARAF, SBSN, SBSPON, SCAMP1, SCARA5, SCARF1, SCG2, SCG3, SCG5, SCN1B, SCN2B, SCN3B, SCN4B, SCN7A, SCRG1, SCRN1, SCUBE1, SCUBE2, SCUBE3, SDC1, SDC2, SDC4, SDCBP, SDF4, SEL1L, SELENOF, SELENOM, SELENOP, SELL, SEMA3A, SEMA3B, SEMA3C, SEMA3D, SEMA3E, SEMA3F, SEMA3G, SEMA4A, SEMA4B, SEMA4C, SEMA4D, SEMA5A, SEMA6A, SEMA6B, SEMA6C, SEMA6D, SEMA7A, SERINC1, SERPINA1, SERPINA10, SERPINA3, SERPINA4, SERPINA6, SERPINA7, SERPINB1, SERPINB12, SERPINB3, SERPINB6, SERPINB9, SERPIND1, SERPINE1, SERPINE2, SERPINF1, SERPINF2, SERPING1, SERPINI1, SEZ6, SEZ6L, SEZ6L2, SF3A1, SFN, SFRP1, SFRP4, SFTPD, SGCE, SH3BGRL, SH3BGRL3, SH3KBP1, SHBG, SHISA5, SHISA6, SHISA7, SHISA8, SHISA9, SHROOM3, SIAE, SIGLEC14, SIGLEC9, SIL1, SIRPA, SKP1, SLC12A2, SLC12A5, SLC1A2, SLC24A2, SLC2A13, SLC34A3, SLC38A10, SLC38A6, SLC39A10, SLC39A12, SLC3A2, SLC5A5, SLC6A1, SLC6A11, SLC8A1, SLC8A2, SLIT1, SLIT2, SLIT3, SLITRK1, SLITRK2, SLITRK4, SLITRK5, SLITRK6, SLPI, SMOC1, SMPD1, SMPDL3A, SMPDL3B, SNAP25, SNCB, SNCG, SNED1, SNN, SNX12, SOD2, SOD3, SORCS1, SORCS2, SORCS3, SORL1, SORT1, SOX21, SPARC, SPARCL1, SPINK1, SPINK5, SPINT1, SPINT2, SPOCK1, SPOCK2, SPOCK3, SPON1, SPON2, SPP1, SPRING1, SPRN, SPTAN1, SPTBN1, SQSTM1, SRGN, SRPX, SSC5D, SST, ST13, ST3GAL6, ST6GAL1, ST6GAL2, ST6GALNAC1, ST8SIA3, ST8SIA5, STAB1, STC1, STC2, STMN1, STMN3, STOML2, STOX1, STX12, STX1A, STX1B, STX7, STYK1, SUCO, SULF2, SUMF2, SUMO2, SUMO3, SUN3, SUSD5, SV2C, SVIP, SYCP2L, SYN1, SYT1, SYT11, SYT2, SYT7, SZT2, TAC1, TAC3, TAFA1, TAFA2, TAFA5, TAGLN, TAGLN3, TALDO1, TBCA, TBCB, TCN2, TF, TFF3, TFPI, TFRC, TG, TGFB2, TGFBI, TGFBR1, TGFBR2, TGFBR3, TGM3, TGOLN2, THBS2, THBS3, THBS4, THSD4, THSD7A, THY1, TIE1, TIMP1, TIMP2, TIMP4, TINAGL1, TKT, TM9SF3, TMED3, TMED4, TMED7, TMEFF1, TMEFF2, TMEM108, TMEM132A, TMEM132B, TMEM132C, TMEM132D, TMEM132E, TMEM165, TMEM245, TMEM25, TMEM59, TMEM59L, TMPRSS5, TMX4, TNC, TNFRSF12A, TNFRSF14, TNFRSF19, TNFRSF1A, TNFRSF1B, TNFRSF21, TNFSF13, TNFSF13B, TNR, TNXB, TOLLIP, TOM1L2, TOMM22, TPBG, TPM1, TPM2, TPM3, TPP1, TPPP3, TPST1, TPT1, TREM2, TRH, TRHDE, TRIL, TRIM23, TSKU, TTLL6, TTR, TUBB, TWF2, TWSG1, TXN, TXN2, TXNDC17, TXNDC5, TXNL1, TXNRD1, TYRO3, UBA1, UBE2L3, UBE2NL, UBE2V2, UBL3, UBQLN2, UCHL1, UFC1, UFM1, ULBP2, UMOD, UNC5A, UNC5B, UNC5C, UNC5D, UQCC3, UQCC4, UTP20, VAMP2, VAPA, VASN, VAT1, VAT1L, VCAM1, VCAN, VCP, VEGFA, VEGFC, VGF, VIM, VIP, VIT, VLDLR, VMO1, VNN1, VSIG4, VSNL1, VSTM2A, VSTM2B, VTN, VWA1, VWA7, VWC2, VWF, WARS1, WBP2, WDR19, WFDC1, WFDC12, WFDC2, WFDC3, WFIKKN2, WIF1, WSCD1, WSCD2, XXYLT1, XYLT1, XYLT2, YIPF3, YJEFN3, YWHAB, YWHAE, YWHAG, YWHAH, YWHAQ, ZBTB18, ZFPL1, ZNF648, ZP2, ZSCAN18
